Paper: PMC9565660
Gene lists read by software from the paper's tables and supplementary files (Rummagene). Names were converted to human gene symbols, whatever the organism studied; row order is not kept.

Column: DataSheet_1.xlsx-table_S4_t_test_genes-Gene; DataSheet_1.xlsx-table_S5_gene_lfc_statisctics-Genes; DataSheet_1.xlsx-Table_S9_Gene_metabolite_correl-Gene
Caption: for the liver tissue were used. A full list of parameters is provided in **Supplementary Table 1**  Click here for additional data file
Genes (29): NADSYN1, NMNAT3, ENPP3, KYNU, SIRT6, NT5C2, PARP1, NMNAT2, IDO2, ENPP1, NT5C1A, TDO2, NAPRT, NMNAT1, NMRK1, PNP, NT5E, HAAO, ART4, ART5, NADK, IDO1, QPRT, KMO, CD38, BST1, ART3, AFMID, NAMPT

Column: DataSheet_1.xlsx-Table_S6_F_factor_statistics-F_factor; DataSheet_1.xlsx-table_S7_f_factor_stability_tte-F_factor; fonc-12-954512.nxml--Factor
Caption: for the liver tissue were used. A full list of parameters is provided in **Supplementary Table 1**  Click here for additional data file
Genes (11): F3, MAMLD1, F11, ATP5PF, F2, F8, F9, F10, F12, F7, F5

Column: fonc-12-954512.nxml--Gene
Caption: the first route from tryptophan as a precursor (kynurenine pathway) ( Figure 1A and **Table 1**)  NADnet pathway reactions to gene, enzyme, and Factor mappings informationF1F2F3F4F5F6F7F8F9F10F11F12F13F14F15F16F17F18F19F20F22
Genes (12): KYNU, AFMID, QPRT, NADSYN1, KMO, NAMPT, NAPRT, NADK, NMRK1, PNP, HAAO, PARP1
